Gene lists read by software from the paper's tables and supplementary files (Rummagene). Names were converted to human gene symbols, whatever the organism studied; row order is not kept.

Genes (8): RUNX2, ACTA2, BGLAP, COL1A1, MMP2, SPP1, POSTN, CD163
Column: ADVS-12-e05020-s002.docx-2-Primer

Paper: PMC12533409
